Paper: PMC6433688
Gene lists read by software from the paper's tables and supplementary files (Rummagene). Names were converted to human gene symbols, whatever the organism studied; row order is not kept.

Column: JCMM-23-2632-s002.doc-0-Antibody
Caption: was purchased from Pterosaur Biotech (Hangzhou, Zhejiang, China). Antibody information was listed in Table **S1**  Click here for additional data file
Genes (14): SCARB1, LHCGR, INSL3, DHH, PCNA, STAR, HSD17B3, NR5A1, AKT1, HSD3B1, CYP11A1, FSHR, AKT2, CYP17A1
